Source: Rummagene, which extracts columns of genes from supplementary tables. Genes are given as human symbols even where the study used another organism, and not in the table's order.

Genes (19): ACVR1B, BCR, CBL, CCND1, CDK6, CDKN1B, CRK, CRKL, E2F2, E2F3, KRAS, MAPK1, PIK3R1, PIK3R3, RAF1, RUNX1, SMAD4, SOS1, TGFBR2
Column: 1476-4598-10-41.nxml--Targets
Caption: Table **4**  Target annotation in pathways of chronic myeloid leukemia (hsa05220)BCRE2F2E2F3CBLRAF1pathwayCRKCRKLKRASSOS1MAPK1TGFBR2signaling pathwaySMAD4ACVR1BCCND1Cell cycleCDK6CDKN1BPIK3R1PIK3R3RUNX1

Paper: PMC3102634
